Paper: PMC11256486
Source: Rummagene, which extracts columns of genes from supplementary tables. Genes are given as human symbols even where the study used another organism, and not in the table's order.

Column: 12967_2024_Article_5344.nxml-Table_2-Gene_name
Genes (22): CTSG, SERPINE1, CALU, UPB1, PIN1, ADM, TCN2, ITPA, CD300A, OLR1, ANGPT1, STXBP5, CNDP1, B4GALT7, CTSW, BPIFB2, ARHGAP35, FKBP4, RACK1, LSM1, FHOD1, AGER

Column: 12967_2024_5344_MOESM3_ESM.docx-0-High_Abundant_Proteins_HAP_depleted_by_IgY14_column
Genes (9): TF, APOA2, SERPINA1, C3, HP, APOB, A2M, ALB, APOA1

Column: 12967_2024_5344_MOESM3_ESM.docx-0-Medium_Abundant_Proteins_MAP_depleted_by_Supermix_column
Genes (40): HPX, ITIH2, RBP4, ITIH4, PROS1, PLG, CFHR2, C1QA, C4B, CFB, FGB, HRG, FGG, APCS, FGA, CFHR1, A1BG, CFP, C8A, CFHR3, FN1, VTN, C3, C4A, APOH, C8G, SERPINC1, C4BPA, LPA, C8B, CP, C1QB, CFHR5, C5, C4BPB, CFH, C6, ITIH1, C7, KNG1

Column: 12967_2024_5344_MOESM4_ESM.xlsx-Hoja1-Proteins_differential_expression_STDR_-_OUTR
Genes (130): LYZ, REG3A, ZG16B, ARHGAP35, B4GALT7, FXYD2, SAA4, ULK4, SHISA5, NUMA1, TMSB10, ERBIN, SCGB1D2, LRRC32, ITPA, CST7, HBB, RGL1, AIMP1, CSN3, MICALL1, ARRB2, STXBP5, TCN2, SUMO4, CDH16, PRSS2, SAR1B, ERN1, PLOD2, DCHS2, HP, AGER, TRPM5, COL11A2, COTL1, UPB1, CFHR2, BPIFB1, UMOD, INSRR, FABP5, MYO5B, STAG1, MPIG6B, SELENOF, KYNU, PRR4, RTN4, CNDP1, CD300A, HMGN2, WFDC2, TP53I3, ZNF483, ELANE, TATDN1, CSN2, DNAJB11, HP1BP3, CTSW, DYNLL1, OXSR1, CPOX, RNASE6, HPR, SSC4D, PRG3, PIGR, ASH1L, OCA2, TRHDE, BPIFB2, FTH1, TPM2, C6orf163, PIN1, C6orf118, CD28, APOC3, PIP, KLK7, LTF, OLR1, RACK1, SMOC2, INS, ARF6, HBD, RANBP2, DMBT1, APOC2, ADM, APOH, FKBP4, UBE2D2, CALD1, CTSG, ENPP4, PITPNM1, C11orf65, ITGBL1, ITIH4, RAD23A, AHNAK2, SERPINE1, APH1A, MUC5B, DNAH5, ANTXR2, SDC4, SPTB, FIBCD1, ANGPT1, RBP2, CCL23, C18orf63, SLPI, ANXA6, CALU, NPTXR, TUBA4B, CACNA2D1, UBE2L3, PFKL, LSM1, SLC34A3, FHOD1, PPP6R3, LYSMD3
